Paper: PMC2323435
Gene lists read by software from the paper's tables and supplementary files (Rummagene). Names were converted to human gene symbols, whatever the organism studied; row order is not kept.

Column: 335_2008_Article_9101.nxml--Gene_symbol
Caption: animal diseases with a simple mode of inheritance can be seen at http://www.omia.angis.org.au/. Table **1**  DNA mutations responsible for disease conditions in farm animalsED1MANBAITGB2 or CD18MAN2B1Glra1FGFR3AssTYRSLC35A3CHRNEUMPSDSPG3ADAMTS2KRT5F11FMO3HRAAGPYGMTGLDLRKPL2SLC39A4RYR1BCKDHAFBN1GNSLRP4HSPA1BCLCN1CLN5CTSDUCP1PISRT1/FOXL2/SRYURODFECHCLDN–16SRYSLC4A1P450C1
Genes (34): ADAMTS2 BCKDHA CHRNE CLCN1 CLN5 CTSD EDA EPYC F11 FBN1 FECH FGFR3 FMO3 GNS HR HSPA1B KRT5 LDLR LRP4 MAN2B1 MANBA MPG PYGM RYR1 SLC35A3 SLC39A4 SLC4A1 SPEF2 SRY TG TYR UCP1 UMPS UROD
